Paper: PMC11739681
Source: Rummagene, which extracts columns of genes from supplementary tables. Genes are given as human symbols even where the study used another organism, and not in the table's order.

Column: EJI-55-e202451142-s001.pdf-0-Primary_Reagent
Genes (11): IL7R LAMP1 SELL IL2 CD4 PTPRC SDC1 KLRG1 CD44 IFNA1 TNF
